Source: Rummagene, which extracts columns of genes from supplementary tables. Genes are given as human symbols even where the study used another organism, and not in the table's order.

Genes (5): ACTB CASP6 IL6 IRF7 PTGS2
Column: vetsci-11-00057.nxml-Table_1-Gene_1

Paper: PMC10891824
